Paper: PMC11539866
Gene lists read by software from the paper's tables and supplementary files (Rummagene). Names were converted to human gene symbols, whatever the organism studied; row order is not kept.

Column: itt-13-595.nxml-Table_1-HGNC_symbol; itt-13-595.nxml-Table_1-Ensembl_ID
Genes (56): TNFRSF1B, ADM, KRT2, LTB, TLR5, ARHGAP31, SUSD4, GOLGA7B, MS4A7, GPR65, IQCN, SLC25A20, KBTBD8, CNTFR, TMEM229B, CYP4F12, GSDMB, MME, SEC31B, AHNAK, LAMB2, MARCO, PTGDR2, FLRT1, CHCHD10, PHLDA1, ATP2A1, NKG7, BCL6, BTNL9, SLC5A3, CREB3L3, GRM4, ZP1, PPP2R3A, CD9, IL7R, HAS3, CELSR1, SH2D2A, CCRL2, CD52, CCDC9B, AGXT, KLF2, CACNA2D4, MACROH2A2, FGR, KCNK5, LAT2, BTN1A1, NHSL3, TMEM91, S100P, ITGAL, CEACAM1

Column: itt-13-595.nxml-Table_2-HGNC_Symbol; itt-13-595.nxml-Table_2-Ensembl_ID
Genes (42): MARCO, S100P, PTGDR2, TNFRSF1B, CREB3L3, CYP46A1, RHOB, ARHGAP31, LTB, SH2D2A, SUSD4, SPSB1, CD9, COL4A4, CD52, ITGAL, CDC42EP4, CHCHD10, FGR, NR2F2, AGXT, KCNK5, IQCN, RNF182, HAS3, PPP2R3A, ZP1, GPR65, ZNF780B, PHLDA1, CEACAM1, BCL6, GRM4, LAMB2, MACROH2A2, CNTFR, FAM167A, GPC4, NHSL3, BTN1A1, KLF2, TMEM229B
